Gene lists read by software from the paper's tables and supplementary files (Rummagene). Names were converted to human gene symbols, whatever the organism studied; row order is not kept.

Genes (7): DBH GAL GRHL3 NOS1 SLC18A2 TH VIP
Column: v1.xml-Table_1-Antibody_against

Paper: PMC5082709
